Source: Rummagene, which extracts columns of genes from supplementary tables. Genes are given as human symbols even where the study used another organism, and not in the table's order.

Genes (2202): HIP1 JAK2 KANSL1L NSD2 AGTR1 BASP1 JAK1 BTNL9 ABCC9 BIRC6 NOSTRIN DLGAP1 SNX8 SH3PXD2B DGLUCY SNX24 LCP1 CUX2 DCAF6 ARHGAP24 MAP3K5 PTEN MTSS1 ELMO1 OSMR PLD1 USO1 PARVG FILIP1L PLIN5 MGAT1 ATP8B4 ZBTB20 ATXN2 IGF1R FAM20C PRKG1 ATP11A KAT6B TET2 LIPG MIDEAS TNRC18 RFTN1 CTSS MT-ND4L LGR4 COP1 PLG PALM2AKAP2 CRHBP PELI2 ANTXR1 LRP1 SEMA5A CACNA2D3 MERTK TPST2 STOM TMCC3 LARP4 SSBP3 ATP8A1 TLE4 SRGAP1 PKP4 PRRC2C TCF7L2 TSC22D1 WIPF1 PLCB1 EBF1 SH3RF1 CRISPLD2 FRYL HLF HDLBP IL1RAPL2 LITAF HMGCS2 USP48 PLCL2 GPNMB MBD5 TOX3 PHKB PLAUR IQGAP1 RALGPS2 IQSEC1 VNN1 TACC1 AGAP1 ANKRD30BL PRAG1 CXCL12 ATRN MAPK10 MAML2 MAT1A TTC6 AKAP7 CD86 N4BP2L2 RNF152 ALDH4A1 TTLL5 DMGDH SMYD3 SH3BP4 ZMIZ1 MTHFD1L TMEM165 LIPC GALNT18 SBF2 NFATC2 ITGAX NFKBIZ FYB2 RNF19A CUX1 MYO9A RGS3 NRG3 CPEB3 TNFAIP8 CPQ RB1CC1 MACROH2A1 CD99L2 ATRX ITGBL1 PIM2 SPTBN1 LRMDA GATM CTNNB1 ANKH IL1RAP DYSF PCNX1 PTPRG SLC4A4 PLPP1 NLRC5 ATP9B CBLB SH2B3 ACOX1 RAPH1 TFEC LYN GNA14 ABL1 RAPGEF5 PTH1R WASF2 ITIH3 AZGP1 WWC1 COG5 GLIS3 TENT5C SOD2 RAD54L2 TBC1D2B IFI16 ZFPM2 IKBKB ENAH MASP2 STEAP3 SNRNP70 MS4A6A FMNL2 DSCAM C4BPA MSR1 GOLPH3 CDH1 PLEKHA7 PGCKA1 INSIG1 BHMT2 IGFBP3 PHACTR1 STXBP6 PALLD PDE11A ST3GAL6 EEIG1 GLG1 ECPAS ROR1 PCM1 CSF1R FBN1 SYNE1 DNM2 PIK3R5 ARAP1 TMEM63A SIPA1L2 NPL LRRFIP1 BCO2 GATAD2A BLNK ZKSCAN1 PSAP SON RASGEF1B ACTN4 PPP1R10 MAST4 SUPT3H CMTM7 MYO1E SAMSN1 GOT1 EGFR P4HB KCNAB2 RASAL2 BAAT FBXO21 PRG4 RPH3AL TBC1D8 DTX4 GRAMD1B CLTC ZC3H13 MAN1A2 GRB2 MAPKAP1 FGF13 NBEAL1 CYP8B1 PDE4B ACACA CD163L1 TLK1 SMAD6 PHF20 PHLDB1 GPC5 SIRPA SEMA4B PEMT RUSC2 SHMT1 CXCL2 CLIP1 POR AUTS2 COL25A1 WSB1 LGMN ME3 CASZ1 PLSCR1 SHROOM1 SCFD2 QSOX1 HIPK3 CLSTN2 RASA3 PHKA2 AXL NFIC LONP2 SLC6A6 RALY EYA4 PSD3 BMP6 BACE2 COL18A1 MTCL1 PLCL1 AASS WNK2 CHRNA4 PCNX2 IPPK TMEM135 BTBD9 RBMS3 TGFBI RB1 EFR3A NOS3 NCOA7 KIAA1671 VPS8 ZC3H4 FAR2 ARMH3 PRR16 INSR COL5A2 ATOSA HCLS1 UBAC2 A2M SMARCC1 KIF16B BCL2L1 CCBE1 PPP3CA SNAP25 ST3GAL1 GPCPD1 SPATA6L PATJ TBCD SLC39A11 HSD17B4 HERC4 MYRF MAGI2 DGKH RPS6KA2 CPB2 PAM PDE7B GRK5 AFDN TEK AAK1 PRKCB EYS ALPK1 MACC1 AKAP13 SYNE3 FERMT2 RAB31 WDR7 CNTN5 CTNNA2 DOCK5 DENND3 MT-ND1 MYO1B SH3RF3 ASL EML4 ZDHHC14 ATP6V0A1 LSAMP SEPTIN2 TRMT11 HM13 KNG1 EPB41L4A ZFP36 GSN KIF26B LPA SLCO5A1 MT-CO1 FBRSL1 COL27A1 UGP2 THSD7B EPB41L1 PDE8A CLDN1 RBFOX1 PDLIM1 AMBP B2M VPS13D PROX1 SLC44A1 MGST1 NAMPT RNF130 APOC1 GPX3 NXN ITSN1 KAZN CHRM3 TRABD2B HTT FAAH2 ESR1 LZIC PXDC1 ABR TNIK PTPRF AFM NUP210 EIF3E SP100 ABHD2 PDE4DIP KCNC4 TLE1 MYO16 RAP1A OPCML MEF2A NTN1 LPIN2 DIP2B SEMA6A CYP2E1 ALDOB BCAS3 IGF2R CIITA STAT3 SEPTIN11 PTPRS AKT3 TRPM3 ARHGAP22 PARP14 CCDC88C HIBCH TTR MARCHF3 CAST DOCK9 FLT1 SLC22A3 ZBTB16 MYO15B KCNT2 N4BP2L1 RHOJ ABAT CABLES1 ATP9A BMPR1B C6 GLI2 PTPN14 ANO10 LPP STX8 KDM4B PHF14 CADM2 VTCN1 ARHGAP29 B4GALT5 ANO1 PIK3C2A MECP2 MET SLC38A4 FGG PRICKLE2 TTN IKZF1 PHF8 TIAM2 NCEH1 SLC24A3 SNX9 AKR1C8 COLEC10 RAP1B CPVL THSD7A MARK3 WDFY4 DNAAF9 TSPAN9 MDN1 GPC6 ATP1A1 ITPRIP RAPGEF4 TRAPPC9 TFR2 ANKAR ITGB1 ZZZ3 MEIS2 NDST1 LRP5 SPPL3 ERG CLYBL ZNF710 MT-ATP8 PEPD ATXN7 SEC31A ITGB5 PLEKHA2 DCN PPP5C RCL1 PRKCA RAI14 DPYD KDM2A CD163 NPAS2 FCHSD2 RASEF EXOC6 NOTCH1 ABLIM1 SULT2A1 SLC9A9 TSPAN18 ZNF618 ZFHX4 PTK2 PAMR1 NNMT NCALD KIAA0319L EDNRB TMTC2 ABCC4 ENOSF1 RAB10 SDC2 SLC7A2 RHBDF2 MBNL1 AEBP1 DOCK10 TPM1 CHD9 UPB1 AFAP1L1 ALDH1A2 HGF STARD13 SEPTIN9 QKI FBP1 SLC38A6 SERPINA1 BMAL2 APOB ATRNL1 NRP1 C1QB BAIAP2L1 CGNL1 ATXN10 DNASE1L3 WDR37 CPS1 DPP6 CYP2A6 JARID2 PREX2 STON2 CCDC198 ASTN2 HELZ SERPINF2 TF APMAP PTPRB CASK INPP5A C8A MYO5B KCNQ1 FTH1 SFPQ YES1 SAMHD1 ACTB HMOX1 GSE1 HPX NALF1 PIP4K2A NR1H4 ERBIN LDLR CCN2 ARHGEF1 KCNQ3 TAOK2 WWOX BGN EEPD1 WLS SORBS2 SLC22A1 CHSY1 NCOR2 FANCC LAMA5 PALD1 WWP1 RERE CNTN4 ZEB2 SYBU ACSM3 TLR2 ABCC3 PRDM2 AHNAK CYP3A5 UACA ARRB2 MYO9B KPNA1 THBS1 ANKRD17 SLC28A1 DHRS3 TBC1D1 WWTR1 DDX17 CYRIB PRKN SLC8A1 KCND2 LRP6 CALD1 A1CF PHACTR4 EDEM1 CSGALNACT1 DAP RAD51B SMAP2 SETBP1 DNAH1 MAOB PSMF1 FHOD3 PLS3 LIMCH1 TRIM44 FCN2 NSUN6 ARHGEF10L PBX1 MACROD2 DDX5 SHANK3 KANK1 SEMA6D PAN3 EHBP1 EHHADH ATXN7L1 FPR3 SGCD CDK14 KCNH8 SH3TC1 ARHGAP17 PLEKHG1 RBP4 HNF1B LHFPL2 MAPK8IP3 ATP2B2 CDH11 MYOM1 BRAF ERGIC1 DENND5B SPRED2 COBL SPARC SPAG9 NF1 SIGLEC1 SLC25A13 TCF7L1 SUGCT USP15 SLC39A14 TMEM176B FAM110B INPP4A CUBN AR ZNF462 DPYS MRTFB CBFA2T3 TTYH3 AKAP12 PITPNB PDXDC1 PTCHD4 ZNF407 F2 CYP2C9 MRC1 COL4A2 HEG1 RALGPS1 DLGAP2 SAMD4A TENT5A JAZF1 GAREM1 DAPK1 ASXL1 VPS13C ABCC1 PLEK IL33 ACSM2B WBP1L PTPRE MRTFA CHD7 ACAP2 INPP4B PPARA ADH1B CACNA1C SLA ARAP2 CNTLN FOXP2 GNG12 NFE2L2 DENND2B PLA2G5 NCOA3 PLXNB1 TFPI HCK TBC1D5 MICU1 GNG7 SLC1A2 PCDH7 RESF1 MTSS2 ALAS1 FAT4 EMCN CLASP1 MSRB3 SFXN5 FBXO11 SOS1 APBA1 DOCK2 PAPPA ELF1 NKAIN2 PARP4 COL6A2 KCNMA1 PHLDB2 CYTH1 RBMS1 CELF2 HDAC9 CD38 NEDD9 TSC22D2 SLC6A1 VIM ATR FAM20A STEAP4 AKNA DOCK8 ADAMTS9 SCD5 RCAN2 LAMA3 SRGAP2 SMARCA2 BAIAP2 BRWD1 STK10 ISG20 FLI1 GULP1 ARID1A SREBF2 RBMS2 SLC38A10 SLC12A7 GREM2 CDC42BPB SULF1 MGMT PTPRC KLHL29 COBLL1 SUCLG2 RELN VGLL4 G6PC1 AVPI1 TPST1 PDGFRB VOPP1 RBM39 RIC1 ABCA1 CCDC3 RTN4 NR6A1 PICALM ARHGAP26 C5 PARP8 DLC1 FGB KCNJ16 MON2 TOX MT-CO2 AIG1 SPSB1 SCAF11 SLC17A4 FABP1 EBNA1BP2 TBC1D14 TRIO TCF12 SLC22A23 SLC23A2 LDLRAD3 SEC24B DMXL2 TCF4 HERC1 SIK3 TNFRSF1A ATXN1 SETX SPIDR THRB NLK NACC2 NRP2 GPR137B MAPK14 SEC24D ABLIM3 RNF38 DPYSL3 ANO6 EPAS1 CPN1 CHN2 MT-ND4 CCDC102B DUSP5 NHSL1 GARRE1 KCNIP4 NOTCH4 ARHGEF7 ADAMTS4 PPP2R2A SYN3 SPOCK1 GLT1D1 SGMS1 PPM1H GNB1 LAPTM5 CCNH CADPS2 BMPER RIN2 COL8A1 PAPSS2 PKHD1 ONECUT2 FOXO1 HHIP THBS2 PRKAG2 ACSM2A IGF1 DOCK6 SOX6 HGD KRT7 NUDT6 SERPINC1 SDC4 GPHN HPD ZNF704 SLC22A7 NPAS3 FAM219A HNRNPH1 WDR70 CLMN RHOQ FGD2 IGFBP7 ATF5 OIT3 CDKAL1 TRPS1 HIF1A KIF13B MLXIP CLEC4M SNRK ARHGEF3 CD84 PZP SLCO2B1 ROR2 COL1A1 ABCG1 TBL1X INPP5D LPGAT1 TASOR2 FKBP5 ADD3 FCRL5 TMBIM6 FGFR1 SVEP1 CYYR1 XDH BAZ2B ITFG1 RAB2A TGFBR2 LRBA PACRG ABTB2 CREB3L2 SEC14L1 LIFR PHLPP1 NDST3 MAP2 ARRB1 COL5A1 NCOA1 MYO18A CRTC3 VAV2 ZNF292 BBX ATG2B SLCO4A1 CTNNA3 PGM5 ANO2 SERINC5 UNC5C PITPNC1 ANXA2 PTGR1 MYRIP TRAF3 TPRG1 LDLRAD4 CARMIL1 ZSWIM6 ADGRF5 ADRA1B MGAT4C SERPIND1 SLC26A3 FGFR2 PREX1 SLC25A18 PRSS23 PER1 PON3 MYLK GC MGLL CDH2 SMURF2 CMIP MEF2C PRDM1 PIP5K1C DOT1L RNGTT PTK2B TTC38 MYH9 DMD ALDH1L1 GUCY1A2 LIMK2 TNFSF14 ITIH1 CALCRL PDE3A TTC17 CTTNBP2 PCK1 MAP1B OR1F1 EPB41L3 POU2F1 DLG1 ARHGAP23 CYP7B1 STK3 MAP4K4 EXOC4 RSRC1 ERRFI1 NCAM1 TLN1 FN1 MYO1F TMEM131L TIAM1 APOE TMOD1 TENM4 F11 TET3 IL4R PTPN13 LURAP1L TMPRSS6 BMPR2 ITPR2 ACTN1 CPM FOXO3 BBS9 CNTNAP2 PDGFD CPED1 SLC5A1 RCHY1 POU2AF1 CEP128 TCF3 CBS GAS2 TRIM14 EXT1 RGL1 ADK H6PD CDC42BPA ST6GAL1 DDAH1 BMP2K DTNB GRB10 NFX1 MBNL2 ZMYM2 NRIP1 C3 CHSY3 PACSIN2 USP53 SYK TOP1 ST6GALNAC3 NEBL MT-CO3 ADGRB3 MID1 CHST9 SYT1 NCKAP1L TMCC1 TANK PPFIBP2 ZNF438 CHD2 LCP2 ZNF521 ERBB4 HRG PTPRT FARS2 CCNL1 RHBDD1 ZNRF3 NR5A2 TBCA SCMH1 SVIL TTC7A DISC1 KNDC1 UST ADAMTSL2 PLSCR4 HNRNPC PTPRK ICA1 TSPAN14 KIRREL3 MLLT1 TP53INP1 TJP1 VAC14 ARB2A GCLC TPD52 ZBTB46 CYP4A11 FBXW11 FTCD SMURF1 VTI1A DIS3L2 NID1 MICAL3 GOLGA4 TEX101 CEP170 DIP2C ANKRD28 MSN AFF3 CREB3L3 SCARB2 PIEZO1 GRIK2 CCDC88A UBASH3B RANBP10 PLXDC2 CMKLR1 HMCN1 SLC30A10 C1RL EGFL7 RCSD1 ADGRL2 FLRT2 ALOX5 FBXW7 TANC2 PPARD CDH13 RUNX1 IL1RAPL1 CELF4 GAB1 RAB7A SMAD3 CHRD POM121 MASP1 LCORL PCDH9 DOCK4 GAS6 RPRD1B PLEC FRAS1 ATP6V1E1 ACMSD ACVR2B CES1 DPF3 PDZRN3 VPS13B CTIF CLU LHFPL6 FAM13A ANPEP RBPJ LAMA2 DOCK1 ZNF160 CRP NOS1AP PSMD1 PNPLA3 MLXIPL LONRF3 PROS1 LDB2 STXBP5 TDO2 ADH4 PKD1L1 DACH1 TAB2 RAD23B SEL1L CCSER1 GNAQ CAMK1D DYRK1A METTL15 CHI3L1 PXN IL6ST ACO1 MED13 SIK2 ALCAM ELOVL6 TMEM117 ARHGEF26 IGF2BP2 RFX3 CACNB2 SGIP1 ORM2 CMSS1 GYPC NIPBL LRIG1 UGGT2 CD74 DENND1B MT-ND3 LIMS2 DIAPH2 EPS8L2 SLIT2 C4BPB ACVR1 AFF1 TMPRSS2 PPP6R2 DPP10 LIPA PDIA5 PPP1R12B LRRFIP2 PTPRN2 PLOD2 PON2 LNX2 RAB20 EHMT1 CLDN14 GPR39 ARL15 SKI PPFIBP1 DKK2 GPAM DNAJB6 PCBP3 CD44 MARCO PBRM1 TPM4 CDC42SE2 ASGR1 SYNE2 COL6A1 ALDH1A1 PAG1 ARHGAP35 FGF14 DCC MANBA DENND1A TENT2 ATG7 GRAMD2B ATP8B1 CFTR ABCB1 LYST LAMC1 PPP2R1B PSD4 VCAN XYLB SERPING1 FILIP1 ATF6 PC NCKAP5 DST DAAM2 SEL1L3 ARHGAP31 SH3KBP1 MCC SLC17A9 NABP1 KLF12 RYR2 PABPC1 EPHA6 SLCO1B3-SLCO1B7 GATAD2B CEMIP2 MBP SERINC2 IFT43 STAB1 NPC1L1 ME1 TGFBR3 RELL1 CNST KIRREL1 DLG2 MITF PEAK1 NADK2 ELK3 PRDM16 OSBPL9 AOAH TENM2 NOVA2 SCP2 ZHX2 WNK1 CFHR4 VMP1 CTC1 TTLL11 PDE2A CD36 RNF213 ADGRG6 RAB1A CERS6 NHS FGL1 PARD3 CYP4F3 CDK6 PRKCE ACOT12 PIK3C2G CTDSPL ST8SIA4 SNED1 LMNA LBP IGFBP1 IQGAP2 RNF13 JMJD1C RIN3 MAPK4 PIAS1 KDM4C CTNND2 KIFC3 HERPUD1 ADAMTS2 MLLT10 NAALADL2 PTPN1 MPDZ ITGA1 GRID2 NCOA2 CCND3 FYN ADAMTSL1 AQP9 GALNT2 SERPINA10 GSAP ONECUT1 MTUS1 SH3PXD2A PARVA DHCR24 DENND4C SH3D19 KLF13 UBE2D3 SLC35F3 TTC3 RASIP1 EHD3 ASGR2 NSMCE2 PARD3B USP9X APOH ETS1 FCGRT FAM171A1 ACER3 DCLK2 KIAA0825 TNXB C8B ARNT2 GMDS ADCY1 CCDC50 ADAMTSL3 SAT1 LIMS1 MEGF9 APOA1 ITGAV LPCAT1 ZNF423 ADNP LAMB1 DENND4A KCNQ5 KSR1 FMO3 RUFY3 AGT CDH18 MCF2L OAF FIGN LRP1B ACADVL CP ADAM10 CSMD1 ARHGEF18 TTC7B HDAC4 ADGRL4 ITPKB FTL HECTD1 ADRA1A SASH1 STAT1 OSBPL8 SND1 IMMP2L ABCD3 IRAK3 BCL6 YPEL2 PLPP3 CCDC85C RXRA SKAP1 TRAM2 MAP3K20 CCDC200 CALN1 PPARGC1A NCKAP1 PRKD1 RBFOX2 ARID5B ANKRD11 KDM6B BTG2 BICC1 SLC27A2 MIA2 MOB3B CYP27A1 HS3ST2 NHSL2 SEC16A WWC2 CA5A ADARB1 TNKS TPK1 FRMD4A BCL3 CD2AP KLHL6 RALGAPA2 PUM2 SPATS2 THRAP3 XYLT1 FASN DYNC1H1 RAI1 PFKFB3 ZNF148 CTSB PID1 RBM6 EPSTI1 TMEM44 CYFIP1 ARID1B SLC12A2 SELENOP SNTB1 FNDC3B CREB5 MT-ND2 STX7 PHC2 NAIP UVRAG NEURL1B LCOR VIPR1 PTPRD VEGFA ROBO1 PGM1 PIK3AP1 FRMD4B ACSL5 MAP3K13 P4HA1 SMTN AFF4 OGT ITGA9 CD96 CLEC16A REV3L PLA2G7 TMEM255B NEU4 RARB EVA1C LINGO2 FLVCR2 ANXA11 BCL2 ERC2 CHST11 DTNA RAB6A STAU2 CPEB4 RAPGEF2 BCKDHB SNX16 NBEA EPHA3 HSP90B1 MUC3A HSD17B2 BRD4 SRRM2 APBB2 ITPR1 PPM1L GALNT14 RBPMS ROCK2 IL10RA ATP13A3 MACF1 RIPOR2 UTRN MYH10 TIMP3 XPR1 MACROD1 SLC41A2 ABCC6 AMOTL1 SSH1 AGPAT4 FNDC3A PARVB USP6NL C9 PCDH15 MKNK1 CRADD SIPA1L3 PXDN RRBP1 BDH1 TAMALIN CYP3A4 C1R B4GALT1 MINK1 ESYT2 ABCG8 BICD1 SIPA1L1 RBM33 WARS1 VTN EIF4G1 CACNA1D NT5C2 AOPEP GCNT1 TNS2 FCHO2 NAV2 RORA ETV6 CPNE8 ARGLU1 COL4A1 CDH4 AHSG PDE3B NUMB GSK3B SLIT3 UBR5 SDC3 STRN3 ANK3 HABP2 FNIP2 CTSC DENND2A VAV3 PLXND1 KIAA1217 ABI1 GFOD1 PI4KA AFAP1 AOX1 ACACB KDR SPAG16 FLT4 CYP2C8 SPI1 RBM47 SHROOM3 PCCA SDK1 SETD5 NTM HMBOX1 DAAM1 NOTCH2 ABCA10 ACSL1 EDA ERC1 SGCZ STAB2 APOC3 SLC2A2 TRIP12 RDX ZZEF1 THSD4 DNAH14 TAOK3 STAG1 FGD5 PIP5K1B PTPN3 TBXAS1 BACH2 ASAP1 ZFAND3 NR3C2 TBC1D22A LRRK1 HLA-DRA POLR2A DIAPH1 MT-ATP6 HSPG2 SUSD6 PTP4A1 SLCO3A1 NFIB PDLIM3 SNX29 ADAMTS12 TRPM7 GATA4 CTNNA1 ABCC2 MAGI1 GRAMD4 AGMO SCLT1 PDE10A ANKRD44 ANKS1A UNC13B HAO1 VPS53 CCN1 MSRA TEAD1 ADAMTS17 KLHL5 MAP7 PHACTR2 FLNA PON1 CPT1A PPP2R5C NGEF DHFR GABBR1 CAPZB TTC39C CFLAR DNAJC1 DCDC2 SCARB1 GK THEMIS2 FMN1 MGAT5 GLUD1 SHANK2 EIF4G3 PDGFC SMOC1 EGR1 SARDH OSBPL10 TNS1 PTPN2 FTO ETFA ST3GAL4 RBFOX3 CACNA2D1 BACH1 MYOF MAPK8 EPS8 TBC1D9 F8 DAB2IP NAV1 NCK2 C1S FGA ALB AP3B1 ZEB1 KCND3 SMCHD1 CRYL1 XKR6 ZFP36L1 EPHX2 AP1B1 TAT ECHDC2 JCHAIN OXR1 DDX60L ANGPTL3 CADM1 CMTM8 MAP4 CYP2B6 CYRIA FBXL7 HOMER2 KALRN USP24 UBE2E2 PIK3R1 MYCBP2 USP34 BPTF KLF7 F5 MTHFD1 SAA1 ZC3H12B FSTL1 WAC SORL1 CHST15 VWF RALYL NFASC CCDC91 ZFP36L2 TNS3 ATP10A C7 TMEM51 MCPH1 ATF7IP2 MLLT3 OSBPL3 NAV3 PMM2 PCSK5 TNRC6B RNF144B THADA RXFP1 GPBP1 XAF1 ORM1 PDE4D MCU TANC1 COMMD10 KAT6A GPM6A ZCCHC14 MAN2A1 RIC8B ABCA8 ABI3BP SYNPO2 HNRNPA2B1 NALCN DSCAML1 ROBO4 MUC6 MKLN1 FAM120B MVB12B MCTP1 CR1 YAP1 ITGB8 INTS6 CD247 ERN1 PLXNB2 CCNY TTC28 GLUL HAL EP300 RAB11FIP3 ARHGAP18 ABCB11 HPN KYNU MCTP2 GPT2 PDLIM5 NEK6 ATP2B1 PTMS NRG1 SLC2A9 HIPK2 EPB41L2 SORBS1 KMT2C PRKCH MICAL2 CELF1 APP EML1 L3MBTL4 IRS2 ATM C5AR1 IL1R1 MAML3 ZNF638 SHTN1 XRN1 AAMDC GBE1 ATP11C COL6A3 SPRY4 WDFY3 FAM107B FARP1 PDE1A TNFRSF1B ABCA6 GLCCI1 HPCAL1 ABCB4 RAPGEF1 KMT2D ARSB RORC PDZD8 SSH2 PDZRN4 SKAP2 STAU1 SOX5 SERPINE1 APBB1IP PPP1R16B SLC20A2 SLC1A1 DNAH5 ELL2 IGFBP2 APLP2 ZFYVE16 ARHGAP6 BICRAL EPB41 ADGRA3 PTPRJ FLNB HPR ADGRL3 IGFBP4 PACS1 SGK1 RPS6KC1 XRN2 GPRIN3 F9 TIMP2 FGD4 PLXNA2 PHYKPL TNFAIP2 LARP4B FER SFMBT2 ROBO2 USP32 MYO1D NFKB1 NCOR1 NR3C1 LENG8 CAMKMT FOXN3 ADAMTS13 RREB1 ATP2A2 FAF1 ELF2 DMXL1 DPH6 ARHGEF12 ARHGAP15 CD83 EPB41L5 ZCCHC24 MT-ND5 EHF MARCHF1 LARGE1 MTUS2 GLDC PROZ HECW2 MAST2 FHIT KIAA1328 NEO1 CEP112 MSI2 CAMK2D PITPNM2 TRAK1 ETS2 SLC38A2 ANXA4 LPCAT3 CTBP2 STK39 LRRC4C COL14A1 HIVEP1 GDA MAP4K3 NEDD4L KCNJ15 SLCO1B1 MT-CYB DTX1 SHROOM4 RALGAPA1 AP2A2 ADIPOR2 CDH6 ZNF609 GABRE FAT1 HIVEP3 CARD8 CDK17 TMEM123 DNMBP SMG6 NBAS EPB41L4B PCED1B CDH5 ZFHX3 PPARG HLCS FNBP1 TOX2 NRXN1 COL3A1 STARD8 ADCY5 MAN1C1 FGGY PIEZO2 MT2A ATP2B4 FOSL2 NFIX ZHX3 RASGRP3 EIF2AK3 EPHX1 ITK SPEN GHR ARHGAP10 PAH EFNB2 TNFRSF21 BCR CEP85L CD81 ENPP1 MYO10 ANKRD36C HP CDC14B MTHFD2L MED13L WDR72 SLC22A25 SRSF4 LTBP1 SLC10A7 DOCK7 KMT2E CNTNAP5 SBNO2 CECR2 PECAM1 AGBL4 SH3BP5 TNRC6A SPATS2L TENM1 TGM2 BNC2 GAB2 LMCD1 ARFGEF1 BLTP1 TXNIP DOCK11 RAB27A SPRED1 GCKR RFX2 ECE1 ARHGAP25 SGMS2 FMO5 SLC13A5 NOL4L RABGAP1L MCL1 ZCCHC2 ANKS1B PPP6R3 RNF150 CRIM1 BHMT TMEM131 ANO3 EVA1A IL6R EXOC6B VWA8 CERT1 MPEG1 CARD11 ARHGAP32 SLC66A2 ASH1L PKHD1L1 LARP1B SYNJ2 PTPRM CNTNAP3B HGFAC RIPOR3 MAP3K12 QTMAN MOCOS DUSP16 LEPR ITIH2 WDFY2 ASS1 CUL1 EFNA5 KIF13A MAGI3 ATN1 PLEKHA6 PMEPA1 GPD2 GAS7 CREBBP VCL SORCS2 MAN1A1 DPYSL2 ENG HIVEP2 P3H2 LRCH1 USP47 HNF4G UBE2K MYO5A LTBP4 DGKG ROCK1 FOSB NTN4 SAMD12 SLC1A3 STOX2 ZNF385B GRK3 NRXN3 SUMF1 PPP2R5E SRSF11 PLEKHA5 FRY TRERF1 HNF4A R3HDM2 ADAM19 NFIA TESC GRHL2 ASAP2 PFKFB1 CYB5A PLIN2 C1QTNF1 SDCCAG8 TM4SF4 MRO CSMD3 GLYAT NSD1 AGXT UBR4 PTPN12 LMO7 MEI1 ARHGAP42 PCSK6 ACSS3 SPTLC2 MARCHF6 PDE9A COL1A2 NFAT5 SHC2 APOA2 EPS15 FOXK2 DPP9 FYB1 RBM25 C1orf21 MPRIP EVI5 IGSF21 NECTIN2 ITSN2 CD58 PPFIA1 MECOM CAB39 FUT8 TSHZ2 USH2A CAPN2
Column: 41597_2024_4323_MOESM1_ESM.xlsx-Sheet1-gene

Genes (637): SLCO1B1 SORCS2 PROX1 BAZ2B GLIS3 CYP3A5 FNDC3A CYTH1 PDGFC APP SUMF1 PACS1 ECHDC2 C8B SSH2 MT-ND4 BACH1 BLNK AAMDC PLXNA2 ANK3 PPP2R5C SOX6 IKBKB ITGA9 ANKRD44 LDLRAD4 BCL2L1 ENG CTNND2 RAPGEF1 AUTS2 FLI1 COL27A1 NAV1 PLEKHA7 TTC28 SCARB1 USP34 DIP2B SCMH1 DST PKP4 MASP2 HPCAL1 HIVEP1 GLUL LAMB1 STAG1 ZBTB20 PREX1 TACC1 CCSER1 IL6R IQSEC1 ATP6V1E1 LRP1 C9 PCED1B FCRL5 CYP2C9 NFIC MAP4K4 CAMK1D KDM4B SIGLEC1 RARB DDX17 ST6GAL1 MUC6 PALM2AKAP2 FBXL7 FIGN NFIB GC HP C1QB VPS13D HIPK2 ACACB PPFIBP1 PHKB TSPAN9 IGFBP7 ARHGAP26 NEDD9 EML1 GAS6 SHANK3 TANC2 DPP6 PTPRK RBFOX2 GPM6A SEMA6A GRK3 MBNL2 SRRM2 FGG BICC1 DPYD ITPR2 CUX1 CALD1 CTNNA1 LONP2 C3 TEAD1 BTBD9 TTN PDE4B DIP2C PRKAG2 ELF1 PRKCA PC GAREM1 SLC13A5 FN1 DOCK2 LRCH1 SLC23A2 CDC42BPB TCF12 ADAMTS12 RAD51B TNRC6B CMIP VAV2 CTBP2 LRRFIP1 RABGAP1L COL4A2 FGB IQGAP2 LIMCH1 ELMO1 MAP3K12 TRMT11 PTPRB ROBO1 BMP2K KAZN SETD5 ELL2 XRN1 BACE2 EPAS1 ADAMTS2 ABLIM1 PTPRC FGGY JAK1 IL4R DOCK4 DAAM1 DAPK1 LGMN RPS6KA2 FTL PRKCH SERPING1 PIP5K1C TF IQGAP1 NOS3 STOX2 MARCHF6 CLASP1 CIITA TCF7L1 CPB2 COBL VAC14 CALCRL DMD ONECUT1 LNX2 RREB1 ESR1 ITGB8 FGL1 TENT5C NRP1 MYH9 NAV2 ARID5B DHFR CRP DCDC2 KALRN EHMT1 INPP4B RIN2 SMYD3 SPIDR FHIT TSPAN18 IL1RAPL2 SMAD3 WDFY3 MEF2C PCNX1 MYO5B ANKRD30BL COL5A1 PRG4 FSTL1 ADGRB3 ZMIZ1 ZHX2 HDAC4 KMT2E FYN KDM2A CEP170 SEL1L3 CTSB AHNAK MECOM SPATS2L TBL1X MYO10 SORBS2 NOSTRIN SIPA1L3 NR1H4 ZNF407 THRB CREBBP UVRAG ANKRD28 UBE2E2 CRIM1 ALDH1A2 BCAS3 THSD4 MLXIPL MAGI1 SEPTIN9 TANC1 ATF6 SGCD MYO1D ARHGAP15 SMAP2 TBC1D22A EGFR SFMBT2 KCNMA1 EML4 BIRC6 SLC26A3 SLCO3A1 NSD2 GMDS NNMT TGFBR3 SVIL CCBE1 MACROD2 KLF12 SORBS1 ZEB2 SPOCK1 TBXAS1 MT-ND5 PTPRS GSE1 GRK5 ST6GALNAC3 TGFBI NCOR2 LRP5 NRG3 FGF14 EPB41L4A PTPRM CMKLR1 JAZF1 ME3 IMMP2L TNS1 CCDC198 FOXN3 ANKRD17 ARHGEF10L PID1 ZBTB46 ATXN1 LAMA2 AGAP1 PTPRG MICAL2 SULF1 ITGAX AKAP12 MAML3 VPS13B FBXW7 DLG2 NAV3 KIFC3 RNF213 KMT2C ASAP2 HGF APOH PCSK6 PLCL1 TSHZ2 TCF7L2 CAMKMT ANXA4 LIPC FRMD4B SH3RF3 ADGRF5 IL6ST LPP EXOC4 NCOA2 PICALM ITIH1 CERS6 LARP4 TCF4 THBS1 CACNA1D CFTR FOSL2 ARID1B HGD CYB5A ACVR2B FGA RGL1 APOB KIAA1217 A2M STK10 SMCHD1 SYNE2 EXT1 PARD3 CACNA1C TNS3 GSAP ARHGAP42 PLEKHG1 KIAA1671 MACF1 PARP4 SHANK2 VTI1A GALNT2 ADRA1A RAB7A PMEPA1 CPS1 IL1R1 ZFAND3 PTK2 SH3D19 KLF7 HPX DNAH14 STARD13 ANKS1A GNA14 RERE PAH SLC9A9 EXOC6B MT-CO1 LBP PLXDC2 GHR AFF1 HECW2 VWA8 PAG1 NEBL MAP2 GALNT18 EGFL7 APBB2 MET RCAN2 MYO1B SETBP1 RBM47 ASAP1 CD163 LAPTM5 RALGAPA1 MEF2A EFNA5 CDK14 TNRC6A CRADD EEPD1 ACTN1 BMPER FCHSD2 PDE4D CYP2C8 LRP1B PARD3B ADK CYP3A4 COBLL1 RBPMS EIF4G3 ERRFI1 CAPZB PTCHD4 MSI2 NRXN3 SBF2 MT-ND2 PCK1 COL3A1 ARHGEF7 PIK3R5 ITIH3 JCHAIN FLT1 C6 FMNL2 LRMDA ABCC4 DIAPH2 SIK3 CP NPL ABR COL6A1 SLC38A4 SDCCAG8 MAML2 SMAD6 RALGAPA2 LRBA ABLIM3 FHOD3 AOPEP MT-ATP6 CTNNA3 AKAP13 C1R KLHL29 AKT3 MBNL1 RHOJ MRC1 LDLR CHN2 SH3BP5 NFIA TMEM131 PRKCE GABRE MBD5 ZSWIM6 STAB1 CYP2B6 COL6A2 PIP4K2A PLCB1 AGXT JMJD1C WNK2 BTNL9 JARID2 HIVEP3 SH3PXD2A PCNX2 ALB MYRIP PRRC2C HERC1 TRABD2B SLC39A14 RALGPS2 ZBTB16 PCCA TEX101 CHST11 DOCK10 FYB2 SLCO5A1 EHBP1 RORA FARS2 ACSL1 INSR ATP2B1 STK3 CDH1 DOCK1 COL5A2 C5 ACTN4 TPRG1 PAM DYSF LPGAT1 CDKAL1 NR5A2 ERC1 SOX5 ARL15 POU2AF1 H6PD ROBO2 CD44 PXDN COL4A1 GCNT1 ABCB11 PTPRD TBC1D5 KCNQ1 PLG CELF2 RRBP1 DENND1A NAALADL2 RIC8B ATP11A CHD9 OSMR DPP10 ABCG1 LARGE1 LENG8 SLC38A2 FNDC3B HSPG2 ARHGEF12 ARAP1 SH3RF1 FGFR2 CUX2 PEAK1 GLI2 CYP2E1 PECAM1 PDZRN3 ABCA1 CFLAR LIMS2 MUC3A GPC6 TBC1D8 TEK DLC1 KCNT2 AOX1 SMTN COL18A1 KYNU VMP1 NTM SNX29 DOCK8 ITGB1 ABCD3 NTN4 FRMD4A AGMO MYO1E F5 EIF3E COL6A3 FARP1 SLC4A4 STAB2 LRRC4C MT-CO2 SCFD2 WWOX MED13L COMMD10 BGN LIFR AAK1 BRD4 SASH1 ADAMTSL1 UTRN ETS1 RBFOX1 LDB2 ZFHX3 AFAP1L1 WWC1 FER ZFPM2 SLC39A11 SYK SPTBN1 ARHGAP31 RUNX1 CSF1R BCL2 CDH6 GPHN PKHD1 PDGFD TGM2 RAI14 CD74 OPCML SERPINA1 PLPP3 DNASE1L3 FAF1 MAN1A1 TIAM1 ZNF462 PTK2B SLC8A1 ETV6 RIN3 FAM20A PITPNC1 CYP4F3 PRKG1 L3MBTL4 CCNY BACH2 IFI16 ABHD2 FMN1 RAPGEF5
Column: 41597_2024_4323_MOESM3_ESM.xlsx-Sheet1-gene_1

Genes (632): NSMCE2 SH3BP5 FGB NPAS3 RRBP1 EPB41L4A ANKRD17 ZNF407 DPP6 SLC23A2 MT-CYB POU2AF1 ITGB8 CEMIP2 FMN1 PTPRD FMNL2 ABCG1 FAT4 ENG SMYD3 MAPKAP1 MYRIP LENG8 SH3D19 EGFL7 ZMIZ1 ITIH1 THSD4 MAML2 SIK3 SLC39A11 GCNT1 MECOM EFNA5 EXOC4 C1R LDB2 AUTS2 ST6GAL1 CYP2C8 ANKRD28 NEBL MARCHF6 APOB GC KMT2E CTBP2 TSPAN18 PLXNA2 ITIH3 FHOD3 NRXN3 GAREM1 MT-CO2 HIPK2 PTPRM ALB FRMD4B ALDH1A2 SH3RF1 MT-ND2 TCF12 GFOD1 CYB5A EDA LRMDA GAS6 DNASE1L3 WNK2 MYO1D SPTBN1 KDM4C CHN2 ELF1 A2M CACNA1C TIAM1 MUC3A CDH1 PALM2AKAP2 CYTH1 DLG2 L3MBTL4 ATP6V1E1 FARS2 FBXW7 STARD13 PTK2B TENT5C VPS13B CMIP AAK1 NOSTRIN AGXT NAV2 TCF7L1 ARID5B SLC9A9 GHR FN1 FTL TNRC6A ONECUT1 DOCK8 IKBKB MYH9 EIF3E SETD5 UTRN HPX TSHZ2 SIPA1L3 FNBP1 RAB7A EML4 EML1 ADK HECW2 IQSEC1 GALNT2 COL5A1 ASAP1 ROBO1 QKI PAG1 GLIS3 GSAP VMP1 DHFR TTC28 CYP3A4 RPS6KA2 AFAP1L1 LARGE1 GABRE ME3 BGN SFMBT2 PDZRN3 KIAA1671 NSD2 SETBP1 PXDN DST JCHAIN SIGLEC1 SPOCK1 RAI14 TEK PACS1 FIGN FLT1 SYK LRCH1 DMD PPFIBP1 DIAPH2 SMAD6 HIVEP1 KIFC3 CHST11 ZBTB46 SLCO5A1 COBLL1 MT-ND3 C9 FER GSE1 PARP4 APP DOCK1 CALD1 KMT2C PCNX1 MT-ND4L HGD ASAP2 TEX101 CALCRL THBS1 INSR KCNQ1 CFLAR LBP ADAMTS12 TRAPPC9 ABLIM3 GLDC PLG SOX6 CCDC198 NNMT NCOA2 MLXIPL COBL ANKH FGG LARP4 PTK2 TTN COL4A1 CFTR CAMKMT HGF HERC1 SORBS2 LIPC SLCO3A1 THRB ADAMTS2 CERS6 USP34 PECAM1 LAMB1 ATP2B1 NKAIN2 GRK5 CTNNA1 RXRA SHANK2 PTPRS FAM20A CLASP1 GPM6A ETS1 FOSL2 DAPK1 MT-ATP6 TNS3 IMMP2L PLEKHG1 ARHGEF7 FRYL NAV3 SLC8A1 PRKCE LAPTM5 TRERF1 MSI2 LRRFIP1 MT-CO3 GMDS BIRC6 F8 FGA RALGPS2 STK10 MAML3 MRC1 MYO5B BRD4 PRKG1 CYP2B6 SHANK3 ST6GALNAC3 RALGAPA2 SRRM2 CPQ MT-ND4 NFIC MYO1B TSPAN9 GLI2 PC COL3A1 STAB2 PMEPA1 MAGI1 DAB2IP MBD5 CCSER1 EGFR KLHL29 AFF1 RALGAPA1 SORBS1 ARAP1 TCF7L2 DYSF CACNA1D ACVR2B DCDC2 DOCK2 PID1 C3 FGFR2 NRG3 FARP1 COL6A2 IL6ST LGMN ANKS1A SLC26A3 ZNF462 ITGA9 COMMD10 CDH6 F5 PAM EHBP1 NR1H4 RAPGEF1 APOH SEL1L3 NRP1 CTNNA3 TBC1D22A GPC6 OPCML TNS1 ACTN1 DPP10 COL4A2 MTSS1 NTN4 STAB1 RREB1 LIMCH1 AKAP13 ACSL1 MED13L BACH2 ABHD2 TACC1 TGFBI NCOR2 FNDC3A VWA8 CTTNBP2 BAZ2B SBF2 BCL2 MAN1A1 PITPNC1 SNX29 PRKCH ZFHX3 EXT1 DOCK10 IQGAP2 PTPN3 STK3 RGL1 BACH1 MEF2A SPIDR ERC1 TBC1D5 TANC2 SULF1 PCED1B ATXN1 JAZF1 SYNE2 CP FCRL5 OSMR CYP3A5 JMJD1C FLI1 PDE4D CSMD1 SERPINA1 STAG1 TNRC6B SUMF1 ANKRD44 ORM1 RBFOX2 BMPER ANKRD30BL DDX17 EPAS1 DOCK5 TCF4 NOS3 ZFPM2 LRP1B CD44 COL6A3 ARL15 PICALM PLEKHA7 SHROOM4 ARHGAP42 CREBBP PLPP1 ELMO1 ACTN4 DOCK4 RAPGEF5 NR5A2 ZSWIM6 SPATA6L CDK14 LAMA2 KDM4B TBL1X APBB2 TJP1 RBPMS PREX1 COL6A1 RHOJ CD163 BCL2L1 PLCB1 BCAS3 DAAM1 LIFR ELL2 LIMS2 PHKB LPA STOX2 APMAP CYP4F3 BICC1 SEMA6A CRIM1 SLC39A14 AGMO FSTL1 CYP2C9 ROBO2 FRMD4A VAV2 SMTN C5 GRK3 SLC2A9 CHD9 EXOC6B ABLIM1 MT-ND1 PARD3B CAMK1D PDGFD NCOA7 IL4R NTM PLCL1 PPP2R5C KIAA1217 ADGRB3 WWOX PCK1 RARB ARHGAP31 PTPRC RAD51B ZEB2 CTSB MACROD2 SOX5 AHNAK TBC1D8 BTNL9 ARHGAP26 SERPING1 LNX2 TBXAS1 ZBTB16 IGFBP7 GALNT18 ARID1B CTNND2 JARID2 ZHX2 MYO10 LONP2 PRKCA PDGFC AKAP12 FHIT IL1R1 PTPRK SLC4A4 AHSG ANXA4 SMCHD1 ABCB4 SPATS2L NFIB CPS1 CYP2E1 CREB5 EEPD1 PKP4 SASH1 ZFAND3 SLC13A5 EHMT1 ACACB LDLR SGCD LDLRAD4 KALRN KDM2A TPRG1 FCHSD2 SGK1 ABCC4 PDE4B ADGRF5 KCNMA1 KLF12 INPP4B CPB2 ADRA1A CEP170 DENND1A SLC25A13 MT-CO1 PEAK1 TANC1 TMEM131 TRMT11 KYNU ANK3 ADAMTSL1 MBNL2 BTBD9 CDKAL1 MUC6 ATP11A RIC8B ABCA1 ESR1 BMP2K SORCS2 VAC14 GNA14 CDC42BPB MT-ND5 FNDC3B PTPRG CADPS2 RBM47 COL18A1 AFDN MEF2C FKBP5 NPL TEAD1 ALDOB PIP4K2A RNF213 AAMDC SH3PXD2A VTI1A BHMT2 NEDD9 CD74 C6 UBE2E2 FBXL7 ABR HP RIN2 AGAP1 AOPEP COL5A2 CUX2 DLC1 PKHD1 SLC1A1 RUNX1 KLF7 RORA AOX1 CIITA PCSK6 SND1 MAP4K4 PTCHD4 CUX1 HPCAL1 XRN1 FYN CMKLR1 DIP2C MYO1E PRKAG2 SCARB1 PCCA LRP1 RCAN2 WWC1 NAV1 HDAC9 MICAL2 ITPR2 TGM2 FGL1 SEPTIN9 MAGI2 ARHGAP15 CSF1R ABCB11 MBNL1 RIN3 GNAQ MAP2 LRBA LRRC4C PRKN TF RABGAP1L LPP IL1RAPL2 GPHN IQGAP1 MET HDAC4 SCFD2 CCBE1 PLXDC2 WDFY3 CELF2 ITGAX NAALADL2 NEK6 PIK3R5 PTPRB SH3RF3 FTO COL27A1 ZBTB20 MAP3K12 CTIF
Column: 41597_2024_4323_MOESM3_ESM.xlsx-Sheet1-gene_2

Paper: PMC11671580
